Source: Rummagene, which extracts columns of genes from supplementary tables. Genes are given as human symbols even where the study used another organism, and not in the table's order.

Genes (6): ACTB, CEBPA, HSPA1A, IL1B, MTF1, TLR4
Column: v1.xml-Table_1-Short

Paper: PMC5755690
